Source: Rummagene, which extracts columns of genes from supplementary tables. Genes are given as human symbols even where the study used another organism, and not in the table's order.

Genes (58): TNF, IFNG, IL4R, GZMB, HTATIP2, GCLC, SQSTM1, CD4, IL13, CD8B, MMP9, B2M, VCAN, IL17A, CSF1, GZMK, GZMA, STING1, CD86, CD3E, VEGFA, TBK1, G6PD, GPX2, CSF3, DHFR, TGFB1, CTLA4, BLVRB, CXCL3, IL6, CD247, CXCL1, IL10, SPP1, CYBB, NOS2, CUL3, CD8A, SRXN1, IL17F, EPHX1, TREM2, CSF2, PTGR1, CXCL5, FOXP3, PDCD1, CD68, IL36G, IRF3, NQO1, IL22, SIGLEC1, IL4, NFE2L2, CCL5, KEAP1
Column: crc-23-0386-s06.xlsx-Table_S1-Table_S1_Mouse_SIL_catalogue

Paper: PMC10880604
